Paper: PMC2865782
Gene lists read by software from the paper's tables and supplementary files (Rummagene). Names were converted to human gene symbols, whatever the organism studied; row order is not kept.

Column: IJPhS-71-252.nxml--Formulation_code; IJPhS-71-252.nxml--Code
Caption: release percentages at 1, 6, 12 and 20 h were selected as response variable (**Table 4**)  THE CASUAL FACTOR AND RESPONSES OF MODEL FORMULATIONSF1F2F3F4F5F6F7F8F9
Genes (7): ATP5PF, F2, F3, F5, F7, F8, F9
